Paper: PMC8429908
Source: Rummagene, which extracts columns of genes from supplementary tables. Genes are given as human symbols even where the study used another organism, and not in the table's order.

Column: Table_1.DOCX-0-symbol
Caption: CLSTN2, and HSH2D (Figure 3D); the coefficients of the signature genes are shown in **Supplementary Table 1**  The coefficients of the signature genes  Click here for additional data file
Genes (8): AIFM3, CLSTN2, DCHS1, FLRT2, HSH2D, PCSK5, PTGIS, PTPN6
